Paper: PMC7963069
Gene lists read by software from the paper's tables and supplementary files (Rummagene). Names were converted to human gene symbols, whatever the organism studied; row order is not kept.

Column: pgen.1009080.s013.xlsx-BSCET-Gene
Caption: **S3 Table**  SNPs with cell-type-specific AEI in the Bunt data when the Segerstolpe single-cell data were used as reference.We applied BSCET to the Bunt pancreatic islets bulk RNA-seq data [27] using the MuSiC [14] proportion estimates obtained from the Segerstolpe single-cell reference [16]. We detected 678 SNPs across 405 genes with significant cell-type-specific AEI (FDR adjusted P-value < 0.05).(XLSX)  Click here for additional data file
Genes (345): ZNF655, H3-3B, LAMC1, KDELR2, SERPINA3, PTMS, ZNF432, ATG10, PAIP2B, PFN1, WDFY1, CPE, ACOX1, WDR26, RPS18, NCK2, CERK, UBC, CPNE1, RPL36, RPL41, BMPR1A, ZBTB42, TMEM60, CMTM8, LTBP4, CALM2, ACSL1, RPS12, BNIP3, RPS19, TMEM184A, TIMM29, ZNG1E, ENSA, NPM1, UBA52, VPS37B, SPAG9, GEM, ALDOA, PGAP6, CELA3A, MRPS10, SLC25A24, CYP51A1, RPL37A, EPS8L2, GLS, COG3, TSPYL4, TCTN3, NACA, MANBA, PSMB4, PABPC4, DLAT, GIPC1, ACADVL, EEF2, PDIA3, FUS, LIMA1, HMGN2, RPS13, SERP1, SLC18A2, LIMS1, SUSD6, KRT19, TIMM23, TERF2, CCZ1B, NT5C3B, KCTD3, DSTN, GPNMB, DBNL, ADO, PDZD8, COPS2, PLD3, RANBP2, PPP1CB, RPS28, PNRC2, MALL, TACSTD2, TIMM23B, NARS1, NBPF26, NDUFB4, UHMK1, SF3A3, LETMD1, CCNI, FOXN2, TARS1, CXCL6, LRRC61, HDLBP, NFE2L1, TXN, GSK3B, GNE, TUBA1C, SDE2, RPL4, ARPP19, PRKAR2A, ATP5PD, PDK4, PDLIM5, RPL7L1, PRXL2A, TMED8, SCD, SURF4, GTF2I, PSMB2, SLC11A2, RGPD3, UNC13B, NOMO3, NDUFA6, SORT1, ZNF292, FKBP5, SLC41A3, KIF3A, ZDHHC5, RNF216, LMNA, DPYSL2, PGPEP1, PLEKHA2, AZIN1, RPS11, NBPF10, SEC16A, SEC61A1, CCL2, SIPA1L2, SOD2, PDE4DIP, MDM4, ZNF358, AGPAT3, GOLGA8B, CEL, BCL2A1, MRTO4, WASHC2A, MRFAP1, ME2, CTSS, SFT2D1, APOL6, ENPP4, SSR3, GTF2H2, TRIM65, OTUD7B, PSMA2, EIF4A1, NBPF1, PPP2CB, RASA4B, SART3, ADAMTSL2, PCMTD2, NPIPB4, RASA4, FRG1, MTSS1, MCM4, MAN2A2, PACSIN2, BNIP3L, LMAN1, CCDC6, F11R, CTSD, TAOK1, AP5B1, ACTG1, ECE1, ATP6V1E1, HECA, SLC9D1, MRPL21, AQP12B, YWHAB, CDH22, TUBA1B, EIF1, RPL7, BOK, RPL23A, CD59, CNTN1, GOLGA3, GCN1, CHURC1, RPS10, CLU, SON, CLDN1, BLCAP, SLC17A5, SPRING1, NRF1, TMPO, TNFRSF1A, TMBIM6, ASAH1, MAPK13, VEZF1, POM121, NPIPB11, SSR1, PIP4P1, NOMO2, EEIG1, MOB1B, POLR2J2, SNN, FCF1, SIPA1L3, PPL, UBAP2L, RPL34, MRPS34, FAM177A1, CLASP1, TKT, FLNB, NBPF11, ATXN7L3B, COL4A1, EHF, HYOU1, VHL, SH3YL1, NAP1L1, GOLGA8S, CDH1, CHORDC1, CWF19L1, NAP1L4, NPIPB5, WASHC1, PI4KA, INS, SLC25A38, SEC22B, WDR1, PRSS1, ELAPOR1, NPIPA1, PAICS, AHR, RAP1GAP2, GNPNAT1, OAZ1, RPS17, GGA2, TPM3, RPL15, STAT6, TM2D3, MTDH, HNRNPA3, NFIC, CLCN3, UBR3, DPAGT1, RPS2, IMP4, PHACTR4, GSPT1, SPCS3, NAPG, GSR, APP, CPB1, CCDC186, MDM2, RPS3, KLHL11, CADPS, HOOK3, TNFAIP2, PTMA, RHOA, MPHOSPH8, ICMT, MAPRE2, SMARCE1, SRGAP2, HAUS2, TAPT1, ORMDL1, SYNGAP1, GOLGA8A, PSMB1, NBPF8, RFK, ROCK1, SET, UNC13A, UBA3, AGT, SERPINB6, NPIPB3, BOLA2-SMG1P6, CCNYL1, KIAA1143, RPL37, FADS1, NOTCH2, IFNAR1, LDLRAP1, BOP1, KRT8, RSL1D1, PRDX1, PVR, MEMO1, EI24, EIF4G1, TANC1, RPLP0, STK24, IRS2, FTH1, SLC41A1, CPA2, TLE5, LRRC47, ABHD12, RCBTB1, ANXA4, CAPN2, MCRIP1

Column: pgen.1009080.s012.xlsx-BSCET-Gene
Caption: **S2 Table**  SNPs with cell-type-specific AEI in the Fadista data when the Baron single-cell data were used as reference.We applied BSCET to the Fadista pancreatic islets bulk RNA-seq data [15] using the MuSiC [14] proportion estimates obtained from the Baron single-cell reference [12]. We detected 300 SNPs across 148 genes with significant cell-type-specific AEI (FDR adjusted p-value < 0.05).(XLSX)  Click here for additional data file
Genes (135): RPS17, UBE2Q1, TIMM23B, RAB31, UBB, ZNF706, SRGAP2, GLMP, INSM1, CAPN2, CELA3A, SSR3, CTSS, ETS1, CHCHD3, KRT8, GALNT2, MRPL30, PRSS1, ATP6V1A, SF3B5, UBE2Z, RINL, SLC7A2, RANBP2, RIOK2, SLC35B2, SMPD1, DCAF12, S100A14, MRTO4, CUL2, RPL7L1, ZKSCAN1, SYT11, IFNAR2, GNPNAT1, PSMB2, SLC17A5, GOLGA3, LRBA, TMSB10, IPO7, NNT, CTBP2, GSR, PLA2G1B, STT3B, FGF2, COG3, USF2, TUBB4B, PVR, TSC22D1, PHACTR4, MRPL42, AKR1C2, TSPAN31, PDE4DIP, SERINC5, VAMP3, UBC, LSM14A, AHR, F3, SCAMP1, UGT2B15, MBNL1, CCDC32, F11R, KIAA0040, PRSS3, FRG1, ERO1B, UBR3, VHL, SGPP2, DSP, NRP1, VMA12, SPRING1, RPL9, VPS41, TIMM29, NBPF15, USP15, GLS, MPHOSPH8, NBPF1, POM121, EEF1A1, ELAPOR1, NOMO3, HSPA13, TGOLN2, ALDH1A1, FAHD1, MACF1, TBC1D13, PDIA6, TRIM44, PPP4R3B, EIF5A, BACE2, MUC6, TMEM245, LAMC1, TMEM200A, PEX26, CEACAM6, CTNNB1, HNRNPK, ICMT, GSTP1, EFTUD2, RHOBTB3, FCF1, GNL1, CELA2B, GOLGA7, CHGB, TIMM23, RALGDS, PAICS, TAPBP, ACTR2, MAP4, TNFRSF12A, MAP9, C2CD4A, EDARADD, UBE2K, CPA2, PGPEP1, LIMS1

Column: pgen.1009080.s011.xlsx-BSCET-Gene
Caption: **S1 Table**  SNPs with cell-type-specific AEI in the Fadista data when the Segerstolpe single-cell data were used as reference.We applied BSCET to the Fadista pancreatic islets bulk RNA-seq data [15] using the MuSiC [14] proportion estimates obtained from the Segerstolpe single-cell reference [16]. We detected 283 SNPs across 129 genes with significant cell-type-specific AEI (FDR adjusted p-value < 0.05).(XLSX)  Click here for additional data file
Genes (111): EDARADD, SPRING1, GNPNAT1, KIF3B, FAM135A, KRT8, SCAMP1, MAPK1, TMEM245, ETS1, FCF1, RANBP2, F11R, SRP9, ICMT, GOLGA3, ANAPC16, GGA2, SSR3, CTNNB1, NRP1, CPA2, TIMM23B, VPS41, CCNT2, HLA-C, THBD, TSPAN31, TKT, BACE2, PPM1K, MTMR4, NBPF1, NOMO3, CELA3A, ALDH1A1, EIF4E2, EIF5A, INSM1, SYT11, STT3B, RALGDS, MPHOSPH8, WDR6, PVR, RINL, LRBA, MRTO4, FRG1, HNRNPK, VHL, CTSS, GLS, HNRNPUL1, PPP4R3B, MBNL1, LIMS1, MRPL42, SGPP2, TUBB4B, SF3B5, UBC, PEX26, PHACTR4, GSR, POM121, CDCP1, CTBP2, PDE4DIP, GLMP, PRSS1, TBC1D13, SMARCAD1, ELAPOR1, LAMC1, EEF1A1, PAICS, RPL7L1, TSC22D1, COG3, ERO1B, FAHD1, TAPBP, ATF1, CHCHD3, ACTR2, FGF2, AJUBA, TIMM23, SMPD1, TGOLN2, PDIA6, AHR, SRGAP2, SLC17A5, ATP6V1A, UBB, PRXL2A, MACF1, NNT, RPL9, CHGB, LSM14A, PRSS3, SLC7A2, UBE2Q1, MRPL30, MAP9, ZNF706, SH3YL1, MAP4

Column: pgen.1009080.s014.xlsx-BSCET-Gene
Caption: **S4 Table**  SNPs with cell-type-specific AEI associated with HbA1c in the Fadista data when the Segerstolpe data were used as reference.We applied BSCET to the Fadista pancreatic islets bulk RNA-seq data [15] using the MuSiC [14] proportion estimates obtained from the Segerstolpe single-cell reference [16]. We detected 8 SNPs in 8 genes with cell-type-specific AEI significantly associated with HbA1c (FDR adjusted P-value < 0.05), with the direction of the association indicated in column ‘Correlation’.(XLSX)  Click here for additional data file
Genes (8): PLA2G1B, CEL, HYOU1, SLC30A8, CCL2, CDC42EP3, CCDC32, LARS1
